Paper: PMC9279158 (part 4 of 6)
Source: Rummagene, which extracts columns of genes from supplementary tables. Genes are given as human symbols even where the study used another organism, and not in the table's order.

Column: 41588_2022_1100_MOESM3_ESM.xlsx-Supplementary_Table_8-Gregorieff_YAP_UP
Genes (1168): ABCC1 ABCC2 ABCC3 ABCC5 ABCG2 ABHD12 ABHD14A ABHD14B ABHD2 ABI3 ABL1 ABL2 ABLIM1 ACOT9 ACOX2 ACRBP ACSL1 ACTA1 ACTB ACTG1 ACTN1 ACTN4 ADA ADAM8 ADAMTS15 ADAMTSL4 ADK ADM ADM2 AFDN AGPAT4 AGPS AGRN AGT AGTPBP1 AHCY AHNAK AHNAK2 AJUBA AK4 AKAP13 AKAP5 ALCAM ALDH18A1 ALDH1L2 ALDH3A2 ALG6 ALOX5 ALPG ALS2CL AMACR AMBP AMER1 AMOTL1 AMOTL2 AMPD3 ANGPTL6 ANKRD35 ANLN ANO1 ANO9 ANXA1 ANXA13 ANXA2 ANXA3 ANXA5 ANXA7 ANXA8 AP1S2 AP1S3 APCDD1 APLP1 AQP3 ARC AREG ARF4 ARHGAP21 ARHGAP22 ARHGAP23 ARHGAP29 ARHGAP40 ARHGEF17 ARHGEF18 ARHGEF26 ARHGEF5 ARID3A ARID5A ARL4C ARL6IP5 ARL8A ARMCX1 ARNT2 ARSB ASAH1 ASAP1 ASCC3 ASNS ASPH ATF3 ATF5 ATF7IP ATG16L2 ATG9B ATP10B ATP11A ATP1B1 ATP2B1 ATP6AP2 ATP6V0E2 ATP7B ATP8A1 ATXN10 AVPI1 B2M B4GALT1 BAIAP2 BAIAP2L2 BARX2 BASP1 BAZ1A BCAM BCAR1 BCKDHA BCL11A BCL11B BCL2 BCL2L1 BCL2L15 BCL3 BCL7A BCOR BET1 BEX1 BEX3 BHLHA15 BICD1 BICD2 BICDL1 BLNK BMP2 BMP8A BMP8B BPGM BPNT1 BRCA2 BTC BTG2 BTN1A1 BTN3A3 C8G CACNB3 CALCB CAMK1 CAMSAP2 CAPG CAPN12 CAPN13 CAPN2 CAPN5 CASP1 CASP3 CASTOR2 CAV2 CAVIN1 CAVIN3 CBFA2T3 CBX7 CBX8 CCDC112 CCDC120 CCDC28A CCDC68 CCDC85B CCL20 CCN1 CCN2 CCND1 CCNG2 CCNJL CD276 CD2AP CD38 CD55 CDC42EP3 CDC42SE2 CDC73 CDCA7L CDH16 CDIPT CDKL5 CDKN1A CDKN1C CDON CDX1 CEBPA CEMIP2 CENPP CEP68 CEP78 CFAP36 CFL2 CFTR CGN CGNL1 CHAC1 CHGB CHKA CHMP2B CHRM3 CHRNB1 CHST11 CHST4 CIDEC CISH CLCF1 CLDN4 CLIC1 CLIC3 CLIC4 CLIP1 CLN8 CLTB CLU CLYBL CMC1 CMPK2 CNEP1R1 CNKSR1 CNN2 CNOT12 COQ10B COX7A2 COX7B CRIM1 CRIP2 CRLF3 CRYAB CRYBG2 CRYM CRYZ CSF2RA CSGALNACT2 CSRNP1 CTBS CTNNA1 CTNNAL1 CTSA CTSL CUEDC1 CWH43 CXCL10 CXCL16 CXXC5 CYB5D2 CYP1A1 CYP2W1 CYP4B1 D2HGDH DAB1 DBNDD2 DCBLD2 DCXR DDAH1 DDAH2 DDHD1 DDIT3 DDX60 DECR1 DENND2C DENND5A DENND6B DEPTOR DERL3 DGAT1 DGAT2 DGKA DHCR7 DHRS1 DHRS11 DHX58 DLK2 DNAH2 DNAJC5 DNM1 DOCK11 DOK2 DOK7 DRC4 DSG2 DSP DST DTNB DUSP1 DUSP10 DUSP14 DUSP18 DUSP3 DUSP4 DUSP5 DUSP6 DUSP8 DUSP9 DYNLT2B DYRK1B ECEL1 EDN1 EDN3 EFHD2 EGFR EGR1 EHD1 EHD2 EHF EID2 EIF2S2 EIF4E3 EIF4EBP1 EML2 EMP1 EMP2 EMP3 ENDOD1 ENO3 ENPP3 ENTPD7 ENTPD8 ENTREP1 EPDR1 EPHA2 EPHA4 EPHB2 EPHB4 EPN3 ERCC1 EREG ERN1 ERO1B ERRFI1 ESYT1 ESYT2 EZR F11R F2RL1 F3 FAABTP FABP3 FABP5 FADS2 FADS3 FAHD2A FAM107B FAM3D FAM43A FAR1 FAS FBXL20 FBXO24 FBXO48 FBXO6 FBXW4 FCHSD2 FERMT1 FEZ2 FGD3 FGFR3 FGFRL1 FHIP1A FHIT FKBP9 FLNA FLNB FLOT2 FLRT3 FLT3LG FLVCR2 FOS FOSL1 FOSL2 FOXO4 FRMD4B FRYL FSD1L FUCA1 FUT1 FUT8 FZD6 FZD7 FZD9 GADD45A GADD45B GAREM1 GAS2L3 GCAT GCDH GCH1 GCNT1 GDE1 GDF15 GGT7 GGTA1 GIMAP1 GJB3 GJB4 GLA GLB1L GLCCI1 GLIPR1 GLIS2 GMDS GML GNB5 GNGT2 GOLM1 GOLT1A GPAM GPER1 GPLD1 GPRC5A GPT2 GRAMD1C GRB10 GRB7 GRK5 GSDMD GSN GSTA1 GTPBP2 GUCA2A GYS1 H1-4 H2BC11 H2BC21 H3C3 H4C12 H4C16 H4C3 H4C4 H6PD HACD3 HBEGF HCK HDAC7 HDDC2 HERC6 HIC2 HIVEP2 HK1 HK2 HLCS HMOX1 HPCAL1 HPCAL4 HPSE HS3ST1 HSD17B2 HSH2D HSPA1A HSPA1B HSPA5 HSPBAP1 ID1 ID2 ID3 IDH1 IER3 IER5 IFI27L1 IFI30 IFIT1 IFIT2 IFIT3 IFITM2 IFNGR1 IFNLR1 IFRD1 IFT81 IGF1R IGSF9 IKBIP IL17RB IL1RN IL33 IL3RA IL4I1 ILDR1 ILDR2 IMPACT IMPDH1 INF2 INPP5J INSIG1 INSL3 IRF7 ISG15 ISG20 ISX ITGAM ITGAV ITGB4 ITGB6 ITPRIPL2 JAG2 JAKMIP1 JDP2 JUN JUNB JUND KANK2 KAZN KCTD10 KCTD11 KCTD3 KCTD9 KDM3B KDSR KIF3A KIFC3 KLF4 KLF6 KLHDC9 KLHL13 KLHL17 KLHL8 KLRG2 KREMEN2 KRT14 KRT16 KRT17 KRT18 KRT19 KRT23 KRT7 KRT8 KRT80 KRT9 KYAT1 LAMA3 LAMA5 LAMB2 LAMB3 LAMC1 LAMC2 LARGE1 LARS2 LATS2 LCLAT1 LDHD LGALS2 LGALS3 LHFPL2 LIMK1 LITAF LMNA LMO4 LMO7 LONRF3 LPAR5 LPCAT4 LPGAT1 LPIN1 LRFN4 LRRC26 LRRC51 LRRC56 LRRC58 LRRC8E LRRFIP1 LRRTM2 LUZP1 LY6D LY6S LYNX1 MACF1 MAFF MAFK MAMLD1 MAN2B2 MANSC1 MAP4K2 MAP6 MAPK11 MAPRE3 MARK4 MAST3 MATK MATN2 MBOAT1 MBP MCAM MDFI MED13 METRNL MGAT4C MIDN MINDY3 MLEC MMP14 MMP24 MMP7 MORN2 MOSPD2 MPC2 MPZL1 MPZL3 MRAS MRC1 MROH2A MRPL34 MS4A10 MSLN MSRA MTAP MTERF2 MTHFD2 MTHFR MTMR10 MTX3 MUCL3 MVP MX2 MXD1 MYADM MYCBPAP MYCN MYH14 MYH9 MYL6B MYO15B MYO1C MYO1E MYO1H MYOF NAB1 NAPEPLD NBEA NBL1 NCEH1 NCOA3 NDST1 NECTIN2 NEDD4L NEIL3 NEK8 NETO2 NEU1 NFIL3 NFKB2 NIBAN1 NID1 NIPAL1 NIT2 NKX6-3 NLRC4 NME3 NMRAL1 NNT NOCT NOS2 NPC1L1 NPFF NPNT NR1D2 NR1I4 NR3C2 NR4A1 NRGN NRIP3 NSF NT5C2 NT5E NUDT12 NUDT17 NXNL2 NXPE3 OAS2 OAS3 OASL OCM OMP OSBPL3 OSBPL5 OSGEPL1 OTUD1 OTUD7B P2RX2 P2RY2 P2RY6 PACSIN2 PACSIN3 PAG1 PAK2 PAK6 PALLD PALM2AKAP2 PAM PAQR8 PARD6B PARM1 PARP12 PARVA PATJ PBX4 PCMTD2 PCOLCE PCP2 PCSK1 PCSK6 PCYT1A PDE3A PDGFB PDLIM2 PDLIM7 PDP1 PDZK1 PDZK1IP1 PEAR1 PEX1 PFKFB3 PGAM2 PGAP1 PGAP2 PGBD1 PHF19 PHLDA1 PHLDA2 PHLDB1 PHLDB2 PHLDB3 PHLPP2 PIAS3 PIEZO1 PIK3CB PIK3R1 PIM1 PIM3 PIP5K1A PKIG PKP3 PKP4 PLA2G15 PLAT PLAU PLAUR PLCD1 PLCD3 PLCXD2 PLD2 PLEC PLEKHF1 PLEKHF2 PLEKHG2 PLEKHG3 PLEKHH3 PLK2 PLXNA1 PMAIP1 PMEL PMEPA1 PMP22 PNKD PODXL POLD4 POLG2 PORCN PPARG PPFIBP1 PPFIBP2 PPL PPP1R12A PPP1R13L PPP1R15A PPP1R2 PPP1R9A PPT1 PREPL PRKAG2 PRKCD PRKCE PRKCI PRKX PRMT2 PRND PRPS2 PRR13 PRRG4 PRSS23 PRSS41 PSAT1 PSCA PSMB10 PTAR1 PTER PTGR1 PTPN12 PTPN14 PTPN21 PTPN23 PTPN9 PTPRD PTPRJ PTPRR PTPRT PTRH1 PVR PWWP2B PXMP2 PYCR1 PYGL RAB23 RAB31 RAB8B RABGAP1L RABGEF1 RAC3 RAD54B RAI14 RAP2B RAPGEF2 RAPH1 RASGEF1B RASGRF2 RASGRP4 RASL11A RASL11B RASSF1 RASSF8 RBMS1 RBPMS RCBTB1 RCCD1 RDH10 RDM1 REEP6 RFLNB RGS13 RHBDD1 RHBDF1 RHOB RHOD RHOF RHOV RHPN2 RIGI RIN1 RIN3 RIPK3 RIPOR1 RMDN2 RND1 RNF13 RNF167 RNF19A RNF208 RNF213 RNF39 RNF43 RNH1 ROPN1L RPA3 RPS18 RPS28 RPS4Y2 RRAD RRAS RRAS2 RSAD1 RSAD2 RTP4 RUNX1 RUSC2 RXRA RYK S100A10 S100A11 S100A14 S100A16 S100A4 S100A6 S1PR2 SACK1H SAMD9L SASH1 SAT1 SAXO6 SBNO2 SCAMP1 SCD SCG2 SCNN1A SCRN2 SDC2 SDCBP2 SDHD SDSL SEMA3B SEMA3C SEMA4G SEMA6A SERPINB5 SERPINB9 SERTAD1 SERTAD4 SESN3 SEZ6L2 SFN SFXN3 SGCB SGK2 SGTB SH2D7 SH3BGRL SH3BP4 SH3BP5 SH3PXD2A SH3RF2 SH3TC1 SH3TC2 SHB SHMT1 SIGLEC5 SIK3 SLAMF9 SLC10A2 SLC12A4 SLC12A7 SLC16A13 SLC16A6 SLC22A23 SLC22A4 SLC23A3 SLC25A24 SLC25A33 SLC25A36 SLC25A4 SLC25A43 SLC25A44 SLC25A48 SLC26A11 SLC27A4 SLC30A1 SLC31A2 SLC35A3 SLC35E4 SLC35G1 SLC39A13 SLC40A1 SLC44A2 SLC44A4 SLC45A3 SLC4A11 SLC5A5 SLC5A6 SLC6A14 SLC7A11 SLC7A3 SLC7A4 SLC7A5 SLC7A9 SLC9A2 SLC9A4 SLC9A5 SLCO2A1 SLX1B SMAD7 SMPDL3A SMTNL2 SMURF1 SNAI3 SNAP47 SNTA1 SNX20 SOAT1 SOCS5 SORBS2 SPACA6 SPIB SPIRE1 SPON1 SPRR1A SPRR2B SPSB2 SQSTM1 SSH1 ST3GAL1 ST3GAL6 ST6GALNAC4 STAP2 STBD1 STC2 STEAP1 STEAP2 STK10 STK32C STMN1 STN1 STON1 STRN3 STX11 STX17 STX1A SULT1C2 SUOX SUPT3H SUSD1 SUSD2 SYCP3 SYDE1 SYDE2 SYNPO2L SYT12 SYT16 SYT8 SYTL5 TACC2 TADA3 TAGLN2 TAMALIN TANC1 TAX1BP3 TBC1D14 TBC1D2 TBC1D4 TBX3 TCAF2 TCEAL7 TCF4 TCF7 TCHH TEAD1 TEAD4 TEC TENT5B TES TFRC TGFBR2 TGM1 THBS1 THNSL1 TIAM1 TIMP2 TINAGL1 TIPARP TIPE1 TJP1 TLE6 TLN1 TLN2 TLNRD1 TM4SF1 TM4SF4 TMC7 TMEM125 TMEM140 TMEM163 TMEM237 TMEM42 TMEM43 TMEM62 TMEM89 TMEM97 TMSB10 TMSB4X TMT1B TMTC2 TNFAIP1 TNFAIP3 TNFRSF10B TNFRSF11A TNFRSF12A TNFRSF19 TNFRSF21 TNK2 TOMM40L TOR1AIP1 TOX3 TPM1 TPM2 TPM3 TPM4 TPPP TPST2 TRAF4 TRAK1 TREX2 TRIB1 TRIB3 TRIM15 TRIM16 TRIM2 TRIM40 TRIM46 TRIP6 TRMT10A TRPM5 TRPM6 TSC22D2 TSLIG3C TSPAN4 TSPAN6 TSPAN9 TSPYL2 TTC22 TTC23 TTC39A TTLL1 TTLL7 TUBB2A TUFT1 TULP2 TXNDC5 TYMP UAP1L1 UBASH3B UBE3D UBTD2 ULK1 UNC13D UNC5B UPB1 UPK1B UPP1 UQCR11 UQCRH UROD USP18 USP46 USP49 UXT VANGL1 VDAC2 VEZT VGLL3 VNN1 VOPP1 VPS13D VSTM2L VTI1B WBP1 WDR47 WEE1 WFDC2 WIPI1 WLS WNT7A WSB2 WTIP WWC1 WWC2 WWTR1 XAF1 XK XKR9 XPNPEP2 YAP1 YIPF1 ZBP1 ZBTB37 ZBTB38 ZCCHC10 ZFAND1 ZFAND2A ZFP37 ZFP57 ZMYND15 ZNF394 ZNF431 ZNF568 ZSCAN20

Column: 41588_2022_1100_MOESM3_ESM.xlsx-Supplementary_Table_8-Gregorieff_YAP_DOWN
Genes (1077): AADAC ABAT ABCA1 ABCB9 ABCC2 ABCC6 ABCD1 ABCG5 ABCG8 ABHD14A ABHD14B ABL1 ACAA2 ACAD11 ACE ACE2 ACER1 ACOT1 ACOT11 ACOT4 ACP3 ACP5 ACRBP ACSL1 ACSM5 ACSS1 ACY1 ADCY8 ADD3 ADGRD1 ADGRG1 ADGRG7 ADH1A ADH4 ADRA2A AFP AGMAT AGMO AGR2 AGR3 AGT AHCY AK4 ALCAM ALDH18A1 ALDH1A1 ALDH1B1 ALDH3A2 ALDH9A1 ALDOB ALDOC ALG6 ALOX5 ALOX5AP AMACR AMBP AMER1 AMIGO2 AMN AMPD3 ANG ANGPT2 ANGPT4 ANKLE1 ANKRD22 ANKRD37 ANO7 ANO9 ANXA13 APCDD1 APLP1 APOA2 APOA4 APOBEC2 APOC2 APOC3 APPL2 AQP1 AQP11 AQP3 AQP4 AQP8 ARG1 ARG2 ARHGAP9 ARHGEF26 ARL4D ARMCX1 ARRDC2 ARRDC3 ARSB ARSG ASAH2 ASCL2 ASPH ATF7IP ATOH1 ATP10B ATP1A1 ATP1B1 ATP2A3 ATP2C2 ATP5IF1 ATP5MG ATP6AP2 ATP6V0E2 ATP7B ATP8A1 ATP8A2 AXIN2 B2M B3GALT5 B4GALNT4 BACE2 BAIAP2L2 BAMBI BARX2 BBOX1 BCAS1 BCHE BCKDHA BCL11A BCL11B BCL2 BCL2L15 BCL7A BCO1 BCO2 BEND7 BET1 BEX4 BFSP1 BHLHA15 BMP3 BMP7 BNIP3 BPGM BPNT1 BRCA2 BST1 BTD BTG2 BTN3A3 BTNL2 BTNL3 C1QTNF12 C8G CAMK2N1 CAMK4 CAPN8 CAPN9 CARD11 CASP1 CASP3 CASP6 CASTOR2 CAT CBR1 CBS CBX7 CBX8 CC2D2A CCDC28A CCDC3 CCL25 CCNB1IP1 CCNJL CCR9 CD177 CD200 CD24 CD244 CD302 CD36 CD38 CD74 CD83 CDA CDC73 CDCA7 CDCA7L CDX1 CEBPA CELA1 CELF3 CENPP CEP68 CEP72 CEP78 CERS6 CFI CFP CFTR CHCHD7 CHDH CHEK2 CHGA CHGB CHRM3 CIMAP1B CITED4 CKB CLDN15 CLDN2 CLEC2D CLIC6 CLPS CLYBL CMC1 CNDP1 CNNM1 COMP COQ8A COX7A1 COX7A2 COX7B COX7C COXFA4L2 CPLX2 CPN1 CPS1 CRACR2A CREB3L1 CREB3L3 CREB3L4 CRP CSAD CST6 CTRB1 CTSA CTSE CTSS CTTNBP2 CUEDC1 CXXC5 CYB5A CYB5R3 CYP2E1 CYP2U1 CYTIP D2HGDH DAB1 DACH1 DBP DCXR DDC DDHD2 DECR1 DEFA3 DEFA5 DEPDC1B DEPTOR DGAT1 DGAT2 DHCR7 DHRS1 DHRS11 DHRS3 DHRS4 DIO1 DLL1 DLL4 DMBT1 DMPK DNAJB13 DNAJC12 DNAJC28 DNASE1 DNM1 DPEP1 DPP4 DPYD DUOX2 DUOXA2 DYRK1B EBPL EDN2 EFNA1 EFNA3 EFNA4 EFR3B EHF EHHADH ELL3 EMC9 ENGASE ENPP7 ENTPD7 ENTPD8 EPHB2 EPHB3 EPHB4 EPHX1 EPHX2 ERN1 ERN2 ERO1B ESAM ESRRG ETV4 ETV5 EXPH5 EXTL1 FAABTP FAAH FABP1 FABP2 FABP5 FABP6 FADS2 FAHD1 FAHD2A FAM117A FAM117B FAM13A FAM151A FAM3D FAM53B FAM78A FAR2 FAS FBLN1 FBP1 FBXL20 FBXO48 FCAMR FCGBP FCGRT FCHSD2 FER1L6 FERMT1 FEV FFAR2 FFAR3 FGF1 FGFRL1 FGL2 FLVCR1 FMNL2 FMO1 FMO4 FMO5 FOXA2 FOXA3 FOXO4 FRYL FSD1L FTH1 FUCA1 FUT8 FXYD3 FZD4 FZD9 G0S2 G6PC1 GAL3ST2 GALM GALNT11 GALNT12 GALNT5 GALNT7 GAMT GCAT GCDH GCG GCHFR GCNT4 GDE1 GDPD1 GDPD2 GDPD5 GFRA3 GGACT GGT1 GGT7 GHR GIMAP1 GIMAP5 GIP GJB1 GLA GLB1 GLB1L GLCCI1 GLRX GLT1D1 GLTPD2 GLYCTK GMDS GNG11 GNPDA1 GOLM1 GOLT1A GPAM GPD1 GPER1 GPLD1 GPR155 GPR157 GPR22 GPR35 GPRIN3 GPT GPX2 GRAMD1A GRAMD1C GRAMD2B GRB7 GREB1 GRK3 GRK5 GSTA1 GSTA3 GSTM1 GSTM2 GSTM3 GSTM4 GSTT1 GUCA1A GUCA2A GUCA2B GUCY2C H2AZ2 H2BC21 HABP2 HACD3 HACL1 HADH HAGH HCK HCN3 HDAC11 HDAC5 HDDC2 HDHD3 HEMGN HEPACAM2 HES2 HES6 HEXB HMGCS2 HMX3 HNF4G HOOK1 HOPX HPD HPGDS HPN HSD11B2 HSD17B13 HSD17B4 HSD17B6 HUNK HYI ID4 IDH1 IDO1 IFI30 IFITM2 IFITM3 IGFBP4 IL17RB IL17RD INPP5J INSIG1 INSL6 INSM1 IRAG2 IRF8 ISOC1 ITGAM ITLN1 ITPKA IYD JAKMIP1 JAML KBTBD11 KCNE3 KCNF1 KCNJ2 KCNK16 KCNQ1 KCTD14 KDSR KHDRBS3 KHK KIF12 KIFC2 KIT KLHDC9 KLHL17 KLHL24 KLHL8 KLK1 KLKB1 KSR1 KY KYAT1 LCLAT1 LCP1 LCT LEAP2 LFNG LGALS2 LGI4 LGR5 LHPP LIPG LIPN LMCD1 LMX1A LPAR5 LPGAT1 LPIN1 LRAT LRIG3 LRP1 LRP2BP LRP4 LRRC19 LRRC26 LRRC56 LTB4R LTB4R2 LY75 LYVE1 LZTS3 MACROD1 MAFB MANSC1 MAOB MAP2K6 MAP4K2 MARCKS MARCKSL1 MAST3 MATK MATN2 MBOAT2 MCF2L MCOLN2 MCTP2 MDH1 MEP1A MERTK MEX3A MGAT3 MGST1 MGST2 MICAL1 MID1 MIGA2 MLEC MLXIPL MMD MME MMP7 MNX1 MOCS1 MOGAT2 MORN2 MPC2 MPP3 MPZ MPZL1 MREG MRO MROH2A MRPL34 MS4A10 MS4A12 MSI1 MSRA MT-ATP6 MT-ATP8 MT4 MTARC1 MTARC2 MTCH2 MTERF2 MTTP MTX3 MUC2 MUC4 MXD4 MYB MYCL MYL6B N4BP2L1 NAALADL1 NAGS NAPEPLD NAPRT NARF NAT8 NAV1 NAV2 NCALD NDRG1 NDST1 NECTIN1 NEIL3 NETO2 NEU3 NEURL2 NEUROG3 NHERF4 NIPSNAP1 NIT2 NKX2-2 NLRC3 NLRC4 NME3 NMRAL1 NNT NOTCH1 NOX1 NOXA1 NOXO1 NPC1L1 NPL NQO1 NR0B2 NR1D2 NR1H3 NR1I3 NR2E3 NR3C2 NR5A2 NRARP NRG4 NRGN NRTN NTS NUDT12 OAT OCIAD2 OCM OLFM4 OSBPL6 OSGEPL1 OTC OTOP3 P2RY6 PALM PANK3 PAPLN PAPSS2 PAQR9 PCDH19 PCDH8 PCMTD2 PCNX1 PCP2 PCP4L1 PCSK1 PDCD4 PDE2A PDE3A PDE9A PDGFB PDIA2 PDK1 PDK2 PDSS1 PER3 PEX1 PFKFB4 PFKM PGAM2 PGAP6 PGBD1 PHETA1 PHF21B PHLDB1 PHLPP2 PHYH PIGR PIK3R1 PIK3R3 PIK3R5 PINK1 PIPOX PISD PKDCC PKIG PKLR PLA2G10 PLA2G2F PLA2G4A PLA2G5 PLAC8 PLBD1 PLCH1 PLEKHF1 PLEKHO2 PLOD2 PLXNB1 PM20D1 PNKD PNLIPRP1 POLG2 PON3 POU2F3 PPARA PPM1J PPP1R1B PPT1 PRAP1 PRELP PREPL PRKAG2 PRLR PRODH2 PROS1 PROZ PRPS2 PRPSAP1 PRRX1 PRSS12 PRSS41 PSMB10 PSMB8 PSMB9 PTER PTGR1 PTHLH PTPN22 PTPRN2 PTPRO PXMP4 PXYLP1 PYCARD PYGL PYROXD2 QDPR R3HDML RAB15 RAB27A RAB3D RAB43 RABGAP1L RAC2 RAD51B RAD54B RALGPS1 RAMP1 RANGRF RAP1GAP RASA3 RASA4 RASD2 RASGRP4 RASL12 RASSF4 RASSF5 RBP2 RBP7 RCBTB1 RCCD1 RCN1 RCOR2 REC8 REEP6 REG3A REG3G REP15 RETNLB RETSAT RGMB RGN RGS13 RGS2 RHBG RILP RIMBP2 RIMS4 RNASE1 RNASE4 RNF144B RNF152 RNF167 RNF186 RNF32 RNF43 RORC RPA3 RPS28 RRAGD RTN4RL1 RXRA S100G SARDH SAXO6 SBK1 SCAMP1 SCARB1 SCD SCG2 SCGN SCIN SCML4 SCN2B SCP2 SCRN2 SDHD SDSL SEC14L2 SEC16B SELENOM SELENOP SEMA4C SEMA4G SEMA6D SEMA7A SERINC3 SERPINF2 SESN1 SESN3 SFRP5 SH2D6 SH2D7 SH3BGRL SHF SHMT1 SHPK SIAE SIDT1 SIGLEC15 SIGLEC5 SIPA1L2 SLC10A5 SLC12A2 SLC12A7 SLC12A8 SLC13A1 SLC13A2 SLC14A1 SLC15A1 SLC16A10 SLC16A12 SLC16A13 SLC16A3 SLC16A6 SLC17A1 SLC17A4 SLC18A2 SLC1A1 SLC22A1 SLC22A4 SLC23A1 SLC25A15 SLC25A23 SLC25A34 SLC25A35 SLC25A36 SLC25A42 SLC25A44 SLC25A45 SLC26A3 SLC27A1 SLC27A2 SLC27A4 SLC27A6 SLC28A1 SLC28A3 SLC2A10 SLC2A2 SLC2A5 SLC2A7 SLC2A9 SLC30A1 SLC30A10 SLC30A2 SLC34A2 SLC35A3 SLC35E3 SLC35F2 SLC35G1 SLC36A1 SLC37A2 SLC37A4 SLC39A5 SLC3A1 SLC41A2 SLC43A2 SLC46A3 SLC47A1 SLC4A5 SLC51B SLC5A1 SLC5A11 SLC5A8 SLC6A19 SLC6A3 SLC6A4 SLC6A7 SLC7A4 SLC7A8 SLC7A9 SLC9A3 SLC9A5 SLCO2B1 SLIT2 SLX1B SMARCA2 SMOC2 SMPD2 SMPD3 SNX20 SOAT1 SOCS2 SORCS2 SORD SOX4 SP5 SPDEF SPHK1 SPIB SPINK4 SPP2 SRL ST3GAL1 ST3GAL3 ST3GAL4 STAP2 STEAP3 STMN1 STRIP2 STX17 SYCE3 SYCP3 SYDE2 SYNPO SYPL2 SYT13 SYTL1 SYTL2 TAC1 TAFA3 TBC1D14 TBC1D4 TBC1D8 TC2N TCAF2 TCEA3 TCF4 TCF7 TCN2 TEAD2 TEC TEF TENT5C TERT TEX12 TEX9 TFF3 TFPI2 TFRC TGFBI THNSL2 THRB TIAM1 TIFA TIPARP TIPE1 TKFC TLR1 TM4SF5 TM7SF2 TMCO4 TMED6 TMEM117 TMEM132A TMEM163 TMEM205 TMEM37 TMEM42 TMEM45B TMEM59 TMEM64 TMEM86A TMEM89 TMEM97 TMIE TMOD4 TMPRSS4 TMTC4 TNFRSF11A TNFRSF19 TNFSF10 TNFSF12 TNFSF13 TNFSF13B TNIK TOMM40L TOX TOX3 TPD52L1 TPH1 TPPP TPSG1 TRAK1 TREH TRIM2 TRIM38 TRIM72 TRPA1 TRPM5 TSGA10IP TSLIG3C TSPAN1 TSPAN13 TSPAN3 TSTD1 TTC23 TTC36 TTC39A TTC39C TTR TTYH3 TXNDC16 TXNDC5 TYMP UBE3D UCN3 UGDH UGT1A1 UGT1A10 UGT1A5 UGT1A8 UGT1A9 UGT2A3 ULK1 UNC5CL UNC93B1 UPB1 UPK3B UPP1 UQCR11 UQCRH UROD USP2 USP49 UXT VAV1 VAV3 VDR VEGFC VIM VIPR1 VKORC1 VPS13D VTI1B VWA1 VWA2 VWA5B2 VWCE WBP1 WEE1 WIPI1 WNK2 WNT3 XKR5 XKR9 YIPF1 YPEL2 YPEL3 ZBTB38 ZC3H12D ZDHHC14 ZFAND1 ZFP41 ZG16 ZHX3 ZNF394 ZNF431

Column: 41588_2022_1100_MOESM3_ESM.xlsx-Supplementary_Table_8-Wang_YAP_TAZ_target
Genes (21): AMOTL2 ANKRD1 ARHGEF17 ASAP1 AXL CCDC80 CCN1 CCN2 CRIM1 DOCK5 F3 FJX1 FOXF2 GADD45A IGFBP3 LATS2 MYOF NT5E NUAK2 PTPN14 TGFB2

Column: 41588_2022_1100_MOESM3_ESM.xlsx-Supplementary_Table_8-Cho_Hippo-UP
Genes (6): MST1 STK3 TEAD1 TEAD2 TEAD4 YAP1

Column: 41588_2022_1100_MOESM3_ESM.xlsx-Supplementary_Table_8-Loboda_EMT_UP
Genes (147): ADAM23 ADAMTS1 AFF3 AK5 AKAP12 ALPK2 ANGPTL2 ANKRD1 ANTXR1 ANXA6 AOX1 AP1S2 ARMCX1 ATP8B2 ATP8B3 AXL BDNF BICC1 BMERB1 BNC2 C1S CAP2 CAVIN1 CCL2 CCN2 CDH11 CDH2 CDH4 CHN1 CLDN11 CLIP3 CMTM3 COL12A1 COL1A2 COL3A1 COL4A1 COL5A1 COL5A2 COL6A1 COLGALT2 CPA4 CYBRD1 DAB2 DIO2 DKK3 DLC1 DOCK10 DPYSL3 EDIL3 ELOVL2 EML1 EMP3 EPB41L5 EPDR1 EVI2A F2R FAM171A1 FAT4 FBN1 FGF2 FGF5 FGFR1 FHL1 FLRT2 FSTL1 GFPT2 GLIPR1 GLIPR2 GNB4 GNG11 GPC6 GPR176 GREM1 GSDME HAS2 HEG1 HS3ST3A1 HTRA1 IGFBP7 IL13RA2 JAM3 KIRREL1 LAMA4 LGALS1 LHFPL6 LIX1L LOX MAP1B MMP2 MRAS MSRB3 NAP1L3 NAV3 NDN NEGR1 NEXN NID1 NRG1 NUDT11 P3H2 PAPPA PDE7B PLAGL1 PMP22 PNMA2 POPDC1 POPDC3 POSTN PRKD1 PRR16 PTGIS PTX3 RBM24 RBMS3 RBPMS2 RECK RFLNB RFTN1 SERPINE1 SIRPA SLC2A3 SLC47A1 SPARC SRGN SRPX ST3GAL2 SUSD5 SYDE1 TBXA2R TCF4 TGFB2 TMEM158 TMEM47 TNFRSF19 TRPA1 TTC28 TTLL7 TUB TUBA1A UCHL1 VIM WIPF1 WNT5B ZCCHC24 ZEB1 ZEB2 ZFPM2

Column: 41588_2022_1100_MOESM3_ESM.xlsx-Supplementary_Table_8-Loboda_EMT_DOWN
Genes (161): ACP3 ADGRF1 AGR3 ALDH3B2 ANK3 ANKRD22 ANXA9 AP1M2 AQP3 ARHGAP8 ARHGDIB ATP2C2 B3GNT3 BICDL2 BLNK BSPRY C11orf52 C1orf116 C1orf210 CD24 CDC50B CDH1 CDH3 CDS1 CEACAM5 CEACAM6 CGN CKMT1B CLDN4 CLDN7 CNKSR1 CNTNAP2 CTAGE4 DAPP1 DENND2D DMKN DSC2 DSP EHF ELF3 ELF5 EPN3 EPPK1 ERBB3 ERP27 ESRP1 ESRP2 FA2H FAAH2 FAM110C FBP1 FGD2 FGFBP1 FUT1 FUT3 FXYD3 GALNT3 GCNT3 GJB6 GOLT1A GPR87 GPX2 GRAMD2A GRHL1 GRHL2 HOOK1 HS3ST1 HS6ST2 IL1RN ILDR1 INAVA INPP4B IRF6 ITGB6 KLK10 KLK5 KLK6 KLK8 KRT16 KRT19 KRT5 KRTCAP3 LAMA3 LAMB3 LAMC2 LCN2 LCP1 LIPG LRATD1 LRATD2 MAL2 MAP7 MAPK13 MARVELD2 MARVELD3 MB MBNL3 MISP MPP7 MUC20 MYH14 MYO5B NECTIN4 NPNT OR2A4 OVOL2 PAK6 PKP3 PLA2G10 POU2F3 PPL PPP1R14C PROM2 PRR15 PRR15L PRSS8 PTAFR RAB25 RAPGEF5 RASEF RASGEF1B S100A14 S100A8 S100A9 S100P SACK1A SCEL SCNN1A SERPINB5 SH2D3A SH3YL1 SLC6A14 SLPI SORBS2 SPINK5 SPINT1 SPINT2 SPRR1A SPRR1B SPRR3 ST14 STEAP4 STX19 SYK SYT7 TMC4 TMC5 TMEM125 TMEM45B TMPRSS11E TMPRSS13 TMPRSS4 TOX3 TRIM29 TSPAN1 TTC22 TTC39A TTC9 VTCN1 WDR72 WFDC2

Column: 41588_2022_1100_MOESM3_ESM.xlsx-Supplementary_Table_8-Harmonizone_JAK_STAT
Genes (14): JAK1 JAK2 JAK3 PIAS1 PIAS2 PIAS3 PTPRC SOCS1 STAT1 STAT3 STAT4 STAT5A STAT5B STAT6

Column: 41588_2022_1100_MOESM3_ESM.xlsx-Supplementary_Table_8-GO_BP_JAK_STAT
Genes (31): CCL2 CCR2 CLCF1 F2 F2R FGFR3 HCLS1 HGS IFNAR1 IFNAR2 IFNL1 IL12A IL20 IL22RA2 IL31RA LYN NF2 NMI PIAS1 PIGU SOCS1 SOCS2 SOCS3 SOCS6 STAMBP STAT1 STAT2 STAT3 STAT4 STAT5A STAT5B

Column: 41588_2022_1100_MOESM3_ESM.xlsx-Supplementary_Table_8-KEGG_JAK_STAT
Genes (155): AKT1 AKT2 AKT3 BCL2L1 CBL CBLB CBLC CCND1 CCND2 CCND3 CISH CLCF1 CNTF CNTFR CREBBP CRLF2 CSF2 CSF2RA CSF2RB CSF3 CSF3R CSH1 CTF1 EP300 EPO EPOR GH1 GH2 GHR GRB2 IFNA1 IFNA10 IFNA13 IFNA14 IFNA16 IFNA17 IFNA2 IFNA21 IFNA4 IFNA5 IFNA6 IFNA7 IFNA8 IFNAR1 IFNAR2 IFNB1 IFNE IFNG IFNGR1 IFNGR2 IFNK IFNL1 IFNL2 IFNL3 IFNLR1 IFNW1 IL10 IL10RA IL10RB IL11 IL11RA IL12A IL12B IL12RB1 IL12RB2 IL13 IL13RA1 IL13RA2 IL15 IL15RA IL19 IL2 IL20 IL20RA IL20RB IL21 IL21R IL22 IL22RA1 IL22RA2 IL23A IL23R IL24 IL26 IL2RA IL2RB IL2RG IL3 IL3RA IL4 IL4R IL5 IL5RA IL6 IL6R IL6ST IL7 IL7R IL9 IL9R IRF9 JAK1 JAK2 JAK3 LEP LEPR LIF LIFR MPL MYC OSM OSMR PIAS1 PIAS2 PIAS3 PIAS4 PIK3CA PIK3CB PIK3CD PIK3CG PIK3R1 PIK3R2 PIK3R3 PIK3R5 PIM1 PRL PRLR PTPN11 PTPN6 SOCS1 SOCS2 SOCS3 SOCS4 SOCS5 SOCS7 SOS1 SOS2 SPRED1 SPRED2 SPRY1 SPRY2 SPRY3 SPRY4 STAM STAM2 STAT1 STAT2 STAT3 STAT4 STAT5A STAT5B STAT6 TPO TSLP TYK2

Column: 41588_2022_1100_MOESM3_ESM.xlsx-Supplementary_Table_8-Harmonizone_cholesterol
Genes (11): FDFT1 FDPS GGPS1 HMGCR HMGCS1 IDI2 LSS MVD MVK PMVK SQLE

Column: 41588_2022_1100_MOESM3_ESM.xlsx-Supplementary_Table_8-CP_NOTCH
Genes (58): ADAM10 ADAM12 APH1A APH1B CBL CCND1 CDKN1A CNTN1 CNTN6 CTBP1 CUL1 DLK1 DLL1 DLL3 DLL4 DNER DNM1 DTX1 ENO1 EP300 EPS15 FBXW7 FURIN GATA3 HDAC1 IL4 ITCH JAG1 JAG2 KDM1A LNX1 MAML1 MAML2 MARK2 MFAP2 MFAP5 MIB1 MYC MYCBP NCOR1 NCOR2 NCSTN NEURL1 NOTCH1 NOTCH2 NOTCH3 NOTCH4 NUMB PSEN1 PSENEN PTCRA RAB11A RBBP8 RBPJ SKP1 SKP2 SPEN YY1

Column: 41588_2022_1100_MOESM3_ESM.xlsx-Supplementary_Table_8-REACTOME_NOTCH
Genes (100): ADAM10 ADAM17 AGO1 AGO2 AGO3 AGO4 APH1A APH1B ARRB1 ARRB2 ATP2A1 ATP2A2 ATP2A3 B4GALT1 CCNC CCND1 CDK8 CNTN1 CREBBP CUL1 DLK1 DLL1 DLL4 DNER DTX1 DTX2 DTX4 E2F1 E2F3 EP300 FBXW7 FURIN HDAC1 HDAC10 HDAC11 HDAC2 HDAC3 HDAC4 HDAC5 HDAC6 HDAC7 HDAC8 HDAC9 HES1 HES5 HEY1 HEY2 HEYL HIF1A JAG1 JAG2 JUN KAT2A KAT2B LFNG MAML1 MAML2 MAML3 MAMLD1 MFNG MIB1 MIB2 MOV10 MYC NCOR1 NCOR2 NCSTN NEURL1 NOTCH2 NOTCH3 NOTCH4 NUMB POFUT1 POGLUT1 PSEN1 PSEN2 PSENEN RAB6A RBPJ RBX1 RFNG RPS27A SEL1L SKP1 SNW1 ST3GAL3 ST3GAL6 TBL1X TBL1XR1 TFDP1 TLE1 TLE2 TLE3 TLE4 TMED2 TNRC6A TNRC6B TNRC6C TP53 UBA52

Column: 41588_2022_1100_MOESM3_ESM.xlsx-Supplementary_Table_8-KEGG_SHH
Genes (56): BMP2 BMP4 BMP5 BMP6 BMP7 BMP8A BMP8B BTRC CSNK1A1 CSNK1A1L CSNK1D CSNK1E CSNK1G1 CSNK1G2 CSNK1G3 DHH FBXW11 GAS1 GLI1 GLI2 GLI3 GSK3B HHIP IHH LRP2 PRKACA PRKACB PRKACG PRKX PTCH1 PTCH2 RAB23 SHH SMO STK36 SUFU WNT1 WNT10A WNT10B WNT11 WNT16 WNT2 WNT2B WNT3 WNT3A WNT4 WNT5A WNT5B WNT6 WNT7A WNT7B WNT8A WNT8B WNT9A WNT9B ZIC2

Column: 41588_2022_1100_MOESM3_ESM.xlsx-Supplementary_Table_8-CP_SHH
Genes (47): AKT1 ARRB2 CREBBP CSNK1A1 CSNK1D CSNK1E CSNK1G1 CSNK1G2 CSNK1G3 FBXW11 FOXA2 GLI1 GLI2 GLI3 GNAI1 GNAI2 GNAI3 GNAO1 GNAZ GNB1 GNG2 GSK3B HDAC1 HDAC2 IFT172 IFT88 KIF3A LGALS3 MAP2K1 MTSS1 PIAS1 PRKACA PRKCD PTCH1 RAB23 RBBP4 RBBP7 SAP18 SAP30 SHH SIN3A SIN3B SMO SPOP STK36 SUFU XPO1

Column: 41588_2022_1100_MOESM3_ESM.xlsx-Supplementary_Table_8-CP_IGF1R
Genes (30): AKT1 BAD BCAR1 CRK CRKL GRB10 GRB2 HRAS IGF1 IGF1R IRS1 IRS2 NCK2 PDPK1 PIK3CA PIK3R1 PRKCD PRKCZ PRKD1 PTK2 PTPN1 PTPN11 PXN RACK1 RAF1 RPS6KB1 SHC1 SOS1 YWHAE YWHAZ

Column: 41588_2022_1100_MOESM3_ESM.xlsx-Supplementary_Table_8-CP_FGF_ACT
Genes (55): AKT1 BGLAP CAMK2A CBL CDH1 CDH2 CTNND1 CTTN FGF1 FGF17 FGF18 FGF19 FGF2 FGF23 FGF4 FGF6 FGF8 FGF9 FGFR1 FGFR2 FGFR3 FGFR4 FOS FRS2 GAB1 GRB2 HGF IL17RD JUN KLB MAPK1 MAPK3 MET MMP9 NCAM1 PAK4 PDPK1 PIK3CA PIK3R1 PLAU PLAUR PLCG1 PTK2B PTPN11 RPS6KA1 RUNX2 SDC2 SHC1 SOS1 SPP1 SPRY2 SRC SSH1 STAT1 STAT5B

Column: 41588_2022_1100_MOESM3_ESM.xlsx-Supplementary_Table_8-BIOCARTA_NFKB
Genes (23): CHUK FADD IKBKB IKBKG IL1A IL1R1 IRAK1 MAP3K1 MAP3K14 MAP3K7 MYD88 NFKB1 NFKBIA RELA RIPK1 TAB1 TLR4 TNF TNFAIP3 TNFRSF1A TNFRSF1B TRADD TRAF6

Column: 41588_2022_1100_MOESM3_ESM.xlsx-Supplementary_Table_8-REACTOME_VEGF_VEGFR
Genes (10): FLT1 FLT4 KDR NRP1 NRP2 PDGFC VEGFA VEGFB VEGFC VEGFD

Column: 41588_2022_1100_MOESM3_ESM.xlsx-Supplementary_Table_8-CP_VEGF_VEGFR
Genes (10): FLT1 FLT4 KDR NRP1 NRP2 PGF VEGFA VEGFB VEGFC VEGFD

Column: 41588_2022_1100_MOESM3_ESM.xlsx-Supplementary_Table_9-Merlos-Suarez_Stem
Genes (49): ARL4C ASCL2 ASRGL1 BCL2 BEX1 BEX4 CBS CD44 CENPF CHST11 CYP11A1 CYP2E1 CYRIA DCLK1 EPHB3 ESAM FSTL1 FZD2 HEBP2 IGFBP4 KIF26B KLHL8 LFNG LGR5 LIMCH1 MARVELD1 MEX3A MPP3 NAV1 PCDH8 PHGDH PRICKLE1 PSRC1 PTHLH PTPRO PXDN RASSF5 SCN2B SLC14A1 SLC1A2 SLCO3A1 SOAT1 SORCS2 ST3GAL3 TACC1 TEAD2 TGIF2 TUBB2B VAV3

Column: 41588_2022_1100_MOESM3_ESM.xlsx-Supplementary_Table_9-Chen_AD
Genes (19): ARID3A ASCL2 ATOH8 AXIN2 CD44 CDX2 CLDN2 EPHB2 FOXQ1 GATA6 MSX2 RNF43 SMARCA4 SOX4 STAT1 STAT3 TCF7 TEAD2 TGFBI

Column: 41588_2022_1100_MOESM3_ESM.xlsx-Supplementary_Table_9-Chen_SSL
Genes (25): AHR ANXA1 AQP3 ATF3 FOSL2 FSCN1 GSDMB GSDMD IL18 IRF7 KLF4 MDK MSLN MUC17 MUC5AC PDX1 REG4 RELB RXRA S100P SMAD3 STAT6 TACSTD2 TFF2 VDR

Column: 41588_2022_1100_MOESM3_ESM.xlsx-Supplementary_Table_9-Laiho_serrated
Genes (12): ADAM10 ANXA2 ARPP19 ATP1B1 ATP2B1 HIF1A MFAP1 NOP10 PAM PLEKHB2 PLS1 SDCBP

Column: 41588_2022_1100_MOESM3_ESM.xlsx-Supplementary_Table_9-Laiho_non-serrated
Genes (12): ATP7B ERAL1 F8A1 FBXO46 HNRNPA1 KATNB1 KDM5C MED14 MTA1 NEK3 NFATC2IP PABPN1

Column: 41588_2022_1100_MOESM3_ESM.xlsx-Supplementary_Table_9-Gastric_metaplasia
Genes (12): ANXA1 ANXA10 AQP5 CDX2 MDK MUC17 MUC2 MUC5AC REG4 TACSTD2 TFF2 TFF3

Column: 41588_2022_1100_MOESM3_ESM.xlsx-Supplementary_Table_9-Kosinski_Crypt_BASE_LE
Genes (49): ADAMTS1 AMT ANAPC1 ATIC ATP11A BEX2 BYSL CCNB2 CDCA7 CDK4 CNTNAP2 COG4 DDX28 DKC1 DMD EBPL EEF1E1 EXOSC5 FHOD3 FN1 GYG2 HPS3 HUNK IFRD2 LBR LDHB LSM8 MYBL2 MYC MYL9 NME1 PAFAH1B3 PLCB4 PTPRO RCN1 RERG RFC3 RUVBL1 SCML2 SLC38A5 SPINK1 SYNCRIP TCEAL4 TIMP3 TLE2 TPX2 TRAP1 UBE2C VPS41

Column: 41588_2022_1100_MOESM3_ESM.xlsx-Supplementary_Table_9-Kosinski_Crypt_TOP_LE
Genes (164): ABHD5 ACHE AKR1B10 ALDOB ALDOC ALOX5 ALPI AMFR ANPEP AQP7 ARSA ATF3 B2M BCAS1 BCL10 BDKRB2 BIRC3 BMP2 CA12 CCL23 CCNG2 CDA CDKN1A CGN CIT CLDN7 COL17A1 CRACD CTSE CYP3A5 DEDD2 DEFB1 DHRS9 DOCK5 DSC2 DST DUSP5 DYRK2 EDN2 EGLN3 EPHA2 F2RL1 FBXO32 FHL2 FMO5 FOSL2 GBP3 GCNT3 GDA GNA11 GNG12 GPA33 H1-2 H2BC5 HDAC9 HK2 HSD17B2 IGSF3 IGSF9 IL10RB ISG20 IVNS1ABP JUND KCNK1 KMO KRT19 LAMA1 LAMB3 LAMC2 LHFPL2 LIPH LITAF LPIN2 LTK MAP1B MAPK3 MAPK6 MEN1 MGAT4A MGLL MMP14 NEDD9 OCLN P4HA2 PADI2 PDE1A PDE9A PDXP PEX26 PHC3 PI3 PKIB PLAAT4 PLAC8 PLAUR PLCD1 PLEKHA7 PLXNA2 POLD4 PPIE PPM1A PRKCD PRSS12 PTPN18 PTPRH RABEP1 RECQL5 RGS13 RHOC RHOF RHPN2 RIGI RIOK3 RNF103 RNF152 ROPN1L SCNN1A SDCBP2 SFN SGCD SGPP2 SLC17A4 SLC1A1 SLC25A23 SLC25A25 SLC40A1 SLC49A4 SLC6A19 SLC6A8 SLC9A1 SLC9A2 SMAD3 SMPDL3A SP1 SPINT1 SPINT2 SPRED2 SRPRB SYTL5 TAX1BP3 TBC1D1 TCF7L2 TCN2 TESK2 TEX11 TFF1 TJP3 TLR3 TMPRSS2 TNFAIP8 TNFRSF21 TNFSF10 TNKS2 TP53INP1 TP53INP2 TRIM5 TST UACA UGCG UPP1 VASP VILL XRN1 ZNF219

Column: 41588_2022_1100_MOESM3_ESM.xlsx-Supplementary_Table_9-Budinska_Surface_crypt-like_UP
Genes (8): ADTRP B3GNT7 CLCA1 MUC2 NR3C2 PADI2 RETNLB STYK1

Column: 41588_2022_1100_MOESM3_ESM.xlsx-Supplementary_Table_9-Budinska_Lower_crypt-like_UP
Genes (20): CDHR1 CFAP263 FARP1 GPSM2 GRM8 HNF4A IHH KCNK5 MYRIP PLAGL2 PRR15 QPRT RNF43 RPS6KA3 RUBCNL SLC5A6 TP53RK TSPAN6 VAV3 YAE1

Column: 41588_2022_1100_MOESM3_ESM.xlsx-Supplementary_Table_9-Budinska_Lower_crypt-like_DOWN
Genes (16): ALOX5 BASP1 CREB3L1 CXCR4 EPB41L3 FSCN1 GFPT2 GPX8 ITPRIP KCNMA1 KCTD12 MT1E PLAAT4 RNASE1 SGK1 SOCS3

Column: 41588_2022_1100_MOESM3_ESM.xlsx-Supplementary_Table_9-Uhlen_Colon_differentiation
Genes (108): AIFM3 AMN AOC1 AQP8 ARL14 ATOH1 BCL2L15 BEST2 BEST4 BTNL3 BTNL8 CA1 CAPN13 CASP5 CDH17 CDX1 CDX2 CEACAM5 CEACAM6 CEACAM7 CFTR CHP2 CHST5 CLCA1 CLCA4 CLRN3 CPO DHRS11 EPS8L3 ERN2 FABP1 FABP6 FCGBP FFAR4 FOXA3 FSIP2 GAL3ST2 GLRA2 GPA33 GPR15LG GUCA2A GUCA2B GUCY2C HHLA2 HOXA13 HOXB13 HOXD11 HOXD13 IHH INSL5 ISX ITLN1 ITPKA KCNJ13 KRT20 KRTAP13-2 L1TD1 LCN15 LEFTY1 LRRC26 LYPD8 MAB21L2 MEP1A MOGAT2 MS4A12 MUC12 MUC13 MUC2 MUC3A MYO1A NAT2 NEUROD1 NOS2 NOX1 NR1I2 NXPE1 NXPE4 PIGR PPP1R14D PRAC1 PYY REG4 REP15 SATB2 SHD SLC17A4 SLC17A8 SLC26A2 SLC26A3 SLC39A5 SLC6A7 SLC9A3 SPINK4 SULT1A2 SULT1B1 TBX10 TMEM236 TMEM82 TMIGD1 TPH1 TPSG1 TRPM6 TUBAL3 UGT1A10 UGT2B17 USH1C VIL1 XDH

Column: 41588_2022_1100_MOESM3_ESM.xlsx-Supplementary_Table_9-Merlos-Suarez_LateTA
Genes (102): ACE ACE2 ADH4 ALDH1A1 ANPEP APOA4 APOC2 APOC3 ASAH2 BST1 CD36 CEACAM20 CHP2 CIDEC CLEC2D CLIC5 CNDP1 CREB3L3 CUBN CYP2B6 CYP2D6 CYP3A4 CYP3A43 CYP3A7 DNASE1 DPEP1 EGLN3 EMP1 ENPP3 F3 FAM3B FMO5 G6PC1 GDA GDE1 GDPD2 GGT1 HSD17B6 IFIT1 IFIT1B IGSF9 IL18 IL33 KRT20 LCT LEAP2 LRRC19 MAF MAFB MALL MEP1B MGAT4C MOCOS MOGAT2 NAT8 NLRP9 OAS3 OSGIN1 OTOP3 PAPSS2 PCK1 PFKP PLB1 PLEKHG6 PRRX1 PTK6 RAB30 RDH16 REG3A RHOC SAA2 SLC13A1 SLC13A2 SLC15A1 SLC23A1 SLC25A45 SLC26A3 SLC26A6 SLC2A2 SLC2A5 SLC30A10 SLC34A2 SLC47A1 SLC51B SLC5A11 SLC5A12 SLC5A4 SLC60A2 SLC6A19 SLC6A20 SLC9A3 SLITRK6 SPNS2 SPRR2G ST3GAL4 SYNPO TEX12 TREH TRIM15 UGT2A3 UGT2B17 VWA1
